Paper: PMC13814726
Gene lists read by software from the paper's tables and supplementary files (Rummagene). Names were converted to human gene symbols, whatever the organism studied; row order is not kept.

Column: bi-16-33490-s001.xlsx-Table_S3-B-Cells
Genes (77): GBP4 DTX3L NFKBIA RSAD2 CD274 GBP5 GBP7 SOD2 PML CXCL10 OAS3 TAP1 HMOX2 DHX58 GBP3 EIF2AK2 IL1B IFITM2 BST2 FCER1G FPR1 IRF7 CCL4 LCN2 PSMB8 ISG20 IFIT1 MYC IRF1 STAT3 UBE2L6 CLEC2D SOCS3 IL1A ISG15 GBP2 STAT1 IFIT2 PLAC8 PSME2 CD177 IRF9 TLR7 ICAM1 CCL3 CYBB STAT2 IFI30 S100A9 RNF213 IFITM1 PTPN1 IFITM3 LGALS9 SOCS1 CASP4 XAF1 SLPI HP CXCL2 HERC6 USP18 ZBP1 CD14 SAMHD1 NLRC5 CLEC4E IFI35 IFIT3 MMP8 GBP6 OAS2 LGMN UBB S100A8 CAMP PTPN22

Column: bi-16-33490-s001.xlsx-Table_S3-Unnamed_1
Genes (33): ADGRE5 FLNA CARD11 BRWD1 NCKAP1L VIM RPS6KA5 KCNAB2 PTPRJ CD44 ITGB7 ZNRF2 NFATC3 STK10 PIK3R1 CD55 CR2 PAG1 CAT GRAP2 MALT1 DYNC1H1 DDX3X RAB6A SLAMF6 S1PR1 NEDD4 MAPK14 ITPR3 MYH9 VAV2 PRKCB UBE2H

Column: bi-16-33490-s001.xlsx-Table_S3-Dentritic_Cells
Genes (40): LTF CASP4 IRF7 IL1A ICAM1 SOCS3 IKBKE TNFAIP3 NLRP3 C1QB IFITM3 FKBP5 NFKBIA EGR1 NFKBIB IL23A GBP2 CAMP S100A9 CD14 LCN2 GBP5 GPR84 TNF IL1B IL1RN JUNB BCL2L11 CXCL2 S100A8 PLAC8 TUBA1C CLEC4E HP CXCL10 CXCL1 SOD2 PTAFR IRF1 AP1S2

Column: bi-16-33490-s001.xlsx-Table_S3-Unnamed_4
Genes (12): DGAT1 PROS1 RAB44 ATP6V0A1 CD300LD RNF217 ATP11B HGF PTPN9 GRAP2 CD300LB CTSK

Column: bi-16-33490-s001.xlsx-Table_S3-T-Cells
Genes (105): TREM1 CXCL1 IFI35 JAML IFIT1 TREML2 STAT2 BST2 IRF4 RNF213 CSF3 CEBPD ICAM1 UNC93B1 SLPI ITGAM PTAFR USP18 NFKBIE CD274 MAPKAPK2 S100A8 LCN2 FPR1 IRF1 OAS3 IFITM1 MMP9 IFITM2 CCL4 SOCS1 CCL2 CRLF2 SAMHD1 GPR84 ISG15 PSMB2 TRIM21 TAP1 C3 RSAD2 STAT1 GBP5 IL1RN HCK CAMP TLR7 EIF2AK2 CXCL10 HP HERC6 IFIT3 PML BATF GBP4 CD14 CCR5 CLEC4E PLAC8 UBB TAPBP IFITM3 PSMB8 GBP6 IL18BP LTF CFB ATG7 S100A9 XAF1 FGL2 IFI44 TNF LRG1 CXCL2 IFIT2 ISG20 IL1B C1QB MAP3K8 ZBP1 UBA7 PSMA2 IFIH1 OAS2 MMP8 RELB PILRA CISH DTX3L DHX58 UBE2L6 PSME2 CD177 GBP3 CCL3 IL1A SOCS3 TNFRSF9 IRF7 GBP7 GBP2 IL12RB2 NFKBIA JAK3

Column: bi-16-33490-s001.xlsx-Table_S3-Unnamed_7
Genes (32): KCNAB2 ITGB1 CCL5 CD28 PRKCB STK10 RAPGEF4 CTSD RPS6KA5 CD96 ARSB LNPEP PRKACB FBXO32 DDX3X IGF2R S1PR1 KLRD1 ORAI2 CD4 PIK3R5 TRAT1 SMURF2 ITGA4 ADGRE5 FLNA MAPK14 ZNRF2 PIK3R1 RPS6KA1 SMURF1 NEDD4L

Column: bi-16-33490-s001.xlsx-Table_S3-Granulocytes
Genes (144): CSF3 GBP2 PSMA6 PSMB6 ANXA1 CYBB F13A1 S100A9 DBNL PFKL IL23A OLFM4 PSMD14 PYCARD IL18BP TREML2 TARM1 MAP3K8 IRAK3 N4BP1 IL1A BST2 IFI35 LGALS3 GBP3 UBE2F NCF1 CFB QSOX1 CCL3 ICAM1 IFIT2 PLAC8 NOD2 CAMP PDIA3 RSAD2 HEXB CD55 PNP CYBA CISH UBA7 MIF IL10 PSMA5 PSMB4 PIK3R6 EBI3 GBP5 SEC61G GBP7 CTSB FPR1 IKBKE FPR2 NLRC5 PSMB8 NLRC4 IRF7 IL27 SOD2 CKAP4 IFIH1 ABCA13 UBE2L6 JAK3 GGH RNF115 CD47 CCL2 MMP8 DDOST ORM1 EIF4E3 CASP1 TNF IL12A RHOU TMEM63A RNF213 RELB DTX3L GALNS NFKBIB IFITM3 USP18 IL16 TAPBP MMP25 EIF2AK2 CRISPLD2 LTF TRIM21 STAT1 CLEC5A LCN2 SCAMP1 NOD1 PSMD1 RAB3D CASP8 C3 IFIT3 MYD88 NOS2 HMOX1 FCGR2B IFIT1 PSMC5 MAPK13 CXCL1 FABP5 NPEPPS HP S100A8 TIFA CASP4 OLR1 XAF1 ZBP1 NKIRAS2 CD177 GCA CYFIP1 PGLYRP1 IL2RG CTSC STAT2 CCL4 GPR84 HERC6 MEFV NFKBIA LRG1 LBP SERPINB2 CXCL10 TAP1 PML PSME2 HCK NCF4 DHX58

Column: bi-16-33490-s001.xlsx-Table_S3-Unnamed_10
Genes (129): TLR6 IRS2 PTGS2 RLIM SMAD7 ATP6V1B2 GLIPR1 TALDO1 FBXL12 DYNLL1 TRPM2 CDKN1A NFATC1 IL1RAP SNAP23 RNASEL CD44 RETN AIM2 FBXO31 SVIP ATP11B CD101 ITGAX LONRF1 WIPF1 ZBTB16 CD300A RANBP2 CD300LD ARIH1 ADGRE5 HNRNPA2B1 UBE2B CXCR1 PADI2 DOCK2 NUP155 C5AR2 SLC11A1 INPP5D CEBPD TRIM11 VEGFA TUBA1C ARIH2 SIRPA CSF2RB JAK1 FOS NUP98 ATP8A1 LMNB1 RNF125 CTSA MAP2K3 MEF2C NEDD4L RPS27A MAP3K14 JAML STAT3 IL15 KIF23 HECTD1 TNFSF14 PRCP MS4A2 C3AR1 HGF NFAM1 EGR1 CSTB TBC1D10C MYLIP NCF2 CCR1 DUSP6 CSF3R EEF2 ITGA4 KPNA4 HMGB1 IL33R TYROBP CSF2RA GM2A STAT6 CD93 JUNB CD300LB PSAP ADAM8 CLEC4D IL1R2 IST1 OSM ITGB5 SYK GLA HCST TNFRSF1B CREG1 MAN2B1 ITGAL SLC2A3 DDX3X TPP2 FBXW7 RAF1 KRAS TNFRSF1A EIF4A2 FGL2 PPP2CA PPP3CA PTPRC LAMP2 LNPEP DGAT1 STAT5B S100A11 CD36 CLTC CXCR2 TLR8 CST3 HUWE1 PDCD4

Column: bi-16-33490-s001.xlsx-Table_S3-Macrophages
Genes (65): USP18 OLFM4 SQSTM1 IL10 CEBPD LTF CD14 PLAC8 NLRP3 JUN CDKN1B EGR1 ICAM5 LRG1 IL1B IFIT1 CSF3 CD40 BIRC3 NFKBIB GCA NFKBIA BCL2L11 CCL2 GBP5 TNFSF9 IL1A PGLYRP1 ZBTB16 IFITM3 AP1S2 CCL3 IL6 SOCS3 IL1RN JUNB CASP4 FOS FKBP5 NFKB2 LCN2 S100A9 TNF CXCL2 HSPA1A ICAM1 OLR1 IL23A PTAFR ISG15 TNFAIP3 CLEC4E TUBA1C PIM1 S100A8 HP PTX3 CAMP SOD2 CCL4 WSB1 C1QB CXCL10 IRF1 CXCL1

Column: bi-16-33490-s001.xlsx-Table_S3-Unnamed_13
Genes (15): MANBA DNASE1L1 KLC1 CD80 VIM TRIM35 DGAT1 RNF217 SLPI ITGAL PROS1 PTPN7 TICAM2 HGF CTSK

Column: bi-16-33490-s001.xlsx-Table_S3-Natural_killer_cells
Genes (120): PSMB2 DHX58 EIF2AK2 HSPA5 CRTAM CCL2 CFB CEBPD CLEC4E PSMC5 HCK CD14 PLAC8 GBP6 EIF2S1 CXCL2 DDOST PSMC4 HP FGR RSAD2 PSMB6 EIF4A1 S100A9 NPM1 AIM2 SEC61G C1QB IFIT1 TNFRSF9 PDCD1LG2 GPR84 TNFSF4 CASP4 NFKBIB PDAP1 PSMD12 SLPI DUS2 ZBP1 USP18 IL1RN POLR3H CXCL1 IL2RA NUP43 GBP2 PSMA4 IFNG PTAFR RELB IFITM3 OAS3 PA2G4 PSMC2 RNF126 MAP3K8 STAT1 PSMA2 MIF PSMB8 THOP1 TREM1 ICAM1 NCF4 PSMA5 PSMB5 IFIT3 SOCS1 GBP5 CXCL10 CTLA4 LTF IMPDH2 PDIA3 LCN2 EIF4E IFI35 IFITM2 MMP8 CCT8 PSMA6 NFKBIE CD160 PSME2 S100A8 BATF CALR JAML CISH IL10 CAMP BST2 IFI44 SNRPA1 APRT LTB SOCS3 IL12RB1 CD177 NFKBIA RPLP0 NME2 CD300A ASB2 SEC61B NUP62 PKM C5AR1 ISG20 TAP1 TNF ISG15 IL1B GBP3 FPR1 LRG1 IL1A MMP9 NFKB2

Column: bi-16-33490-s001.xlsx-Table_S3-Unnamed_16
Genes (72): PIK3R1 HACE1 CAMK2B PPP2R5C CDKN1B RNF125 KCNAB2 ITGAL PIK3CD NLRC3 MYH9 SLC44A2 SH2B1 INPP5D CD44 SIKE1 VAT1 S1PR1 PIK3CA STAT5B B4GALT1 PPP3CA RNASEL IL17RA FGL2 RAP1GAP2 JAK1 PDPK1 MALT1 ITGAX CBL PTPN12 FLNA STIM1 PIK3R5 RICTOR EP300 DYNC1H1 YES1 FCGR2B ITGAM PAG1 RASGRP2 GRAP2 SIPA1 STK10 PRKACB BIN2 MEF2A PDCD4 FBXO32 IRS2 NFATC1 PRKCB NOD1 XDH TXNIP PIK3CG SMAD3 IL18RAP PPP2R5A NBEAL2 IL18R1 FOXO3 ITGA4 ZNRF2 RAP2B IL10RA CAMK2D SOS2 IQGAP2 KLHL21

Column: bi-16-33490-s001.xlsx-Table_S3-Monocytes
Genes (199): IL1RN UBE2M TARM1 IL6 ZBP1 SDC1 HRAS UBE2L6 FLNB TCP1 MPO GBP5 MS4A3 HCK PSMD6 PSMB5 CFP PFKL PSMD3 IL15RA ISG15 MALT1 NLRP3 PKM CLEC5A LRR1 CTSC BIRC5 C1QC PSME2 CCT2 ADRM1 ORAI2 IKBKE PSMA4 TNFSF9 HP BST2 PSMC5 PSMD1 GBP2 IL1A ISG20 CAMP PRR5 CD274 SOCS3 SLAMF7 SOCS1 IL21R PSMB8 PSMA6 OPTN IFI35 KIF11 FPR2 CTSZ CXCL10 OLFM4 TIFA ELANE RNF126 PSMC6 EIF2S1 N4BP1 PSMC3 IFI44 CDC20 USP18 XAF1 IGF2R IL12A NFKBIE ICAM1 ALAD IL1R2 IFIT1 ASB1 RELB CTSG GBP4 PSMA5 PTAFR MAPKAPK2 IFIT2 LRG1 TLR1 IL10 FPR1 MMP9 IL27 PSMA2 EIF4A1 PTGS2 NUP37 PSMC2 IFITM1 PA2G4 CCL2 PSMB2 DHX58 PSMB4 CRISPLD2 MMP25 MYD88 PSMD8 PTPN6 SLPI ITGAM KIF20A PSMB6 TUBB4B CCL4 PSMD12 ATP6V0C NFKBIB C1QA GBP7 C3AR1 THOP1 TIMP1 IFIT3 UBE2C PIN1 LBP VASP S100A8 PGAM1 C5AR1 EIF4E TNFRSF14 S100A9 GBP6 ARG1 CDK1 PSMD7 LTF RIPK3 FANCA CCND1 CSTB PPIA IRF1 IL23A MIF PSMC4 PSMB7 PSMC1 CCT8 CD40 RASGRP1 NCF4 IL18BP PTX3 PSMB3 GPR84 PSMD14 EGR1 POLR3H KIF22 MYO10 IRF7 ABCA13 UBE2S UBE2F PNP CXCL1 PRTN3 IFIH1 DUS2 GCA TNFAIP3 LCN2 BATF CCL3 PYCARD HERC6 CXCL2 IMPDH2 NUP43 TUBA1B RSAD2 SOD2 CKAP4 IL1B MAPK13 SNRPA1 NECTIN2 TREML2 LGALS9 CSF3 CCR5 GGH NFKBIA CLEC4E C1QB IRAK3 CFB TNF

Column: bi-16-33490-s001.xlsx-Table_S3-Unnamed_19
Genes (168): CD300LG KIF23 PGLYRP1 ITGAX ARSB ATP6V0D2 ALOX5 IRS2 PLD1 ATP11B FBXL20 TAB3 HERC2 STAT5B NFAM1 SVIP S100A1 CCR2 KIFAP3 ARSA VIM CYB5R3 CAT CD22 MAPK8 NLRX1 MAP3K3 QSOX1 FAAP100 CTNNB1 PAG1 CD200R1 DUSP3 ITCH ANXA1 CST3 PPP3CA IL36R MRC1 PLD4 PDCD4 CDH1 SOS2 CTSK PROS1 CD36 NFATC3 TRIM25 MAN2B1 IL6ST ITGB5 KLC4 TLR8 KLHL3 ARHGAP9 CD93 TRIM39 PIK3R4 RNF125 RNASEL ALDOC EIF4A2 ABL2 PADI2 MANBA IL12RB2 WIPF2 DTX4 KLHL25 FLT3 JUP GAB2 CD300LB VEGFA TREM2 TNFSF13 ITGB7 NUP210 ATP6V0A1 PIK3CG PIAS1 TRIM11 CASP2 HAVCR2 MEF2A HCST HSPA2 RORA LILRA5 DOCK1 HVCN1 PRCP FUCA1 ZBTB16 IKBKB ITGAL RNF144B TAB2 TMBIM1 PYGL RPS6KA2 IL31RA LNPEP IL15 IL10RA KLHL21 FRK KLC2 HERC1 PLD2 KLHL9 PSAP DUSP6 MAPK3 TLR5 MEF2C MAP3K1 RASGRP4 IRF4 TRIM29 FOXO1 STIM1 STK10 RNASE6 PLD3 FBXO32 IL13RA1 DNASE1L1 SH2B3 ITPR2 TNFSF13B PIK3CA TLR4 DOCK2 MGST1 FBXW4 RNF217 TIMP2 RHOF IQGAP2 SERPINB2 MAVS MAP3K14 LRRFIP1 EIF2AK3 PELI2 DGAT1 GRAP2 CARD11 EP300 XRCC5 IFNGR1 LONRF1 IL17RA GLIPR1 HGF PTPN22 TICAM2 CREBBP VAT1 CFH NFATC1 PPP2R5C MAOA TEC CYLD HERC4 RAB44
